Source: Rummagene, which extracts columns of genes from supplementary tables. Genes are given as human symbols even where the study used another organism, and not in the table's order.

Genes (8): SLFN5 MEF2C TREM2 POLA1 MAP4K4 WWP2 RAB17 STING1
Column: v1.xml-Table_2-DVC

Paper: PMC13640343
